Paper: PMC7228066 (part 2 of 4)
Source: Rummagene, which extracts columns of genes from supplementary tables. Genes are given as human symbols even where the study used another organism, and not in the table's order.

Column: pone.0226057.s004.xlsx-E2-Unnamed_6; pone.0226057.s003.xlsx-E2-Unnamed_6
Genes (2313): SP3, LONP1, CST4, CETN2, SLC10A3, RNF144A, EPPK1, PRKCI, E2F6, FHIP2A, CACYBP, IARS2, TMC8, NIBAN1, CLEC11A, FUNDC2, LPXN, ADAM7, SSR4, PTPRH, CPAMD8, APP, PRDX5, SLC29A1, SGTB, KLK15, DNAJB6, TMA16, GTPBP1, ABCD1, MICU2, DEGS1, LAMB3, COBLL1, LRP8, SLC6A6, PAQR4, PRKN, ALDH1A3, ZNF827, IDH3G, EHD4, PRKCD, PNRC1, SLC37A1, CNIH1, ZBED1, MCOLN2, SHTN1, MTHFR, NAP1L1, NUDT18, RALGPS2, NBN, YWHAQ, GBP3, CD22, RUNX1, GREB1L, SLC29A4, C9orf40, MVD, GSTM3, TCF4, CBX2, NCOR1, SAMD15, SLC2A12, APMAP, L3MBTL3, IDI1, CAPN2, ZNF416, EPHX2, ZNF654, DLX1, THRB, PTBP2, GPAT3, RNF2, SEC62, MEX3B, ARHGEF2, SOX12, IRS1, ISOC1, DCPH1, RTN4, CAPN13, SH3BP4, PRODH, LONRF1, PELI1, ALAD, SNAPC2, GATAD2A, BBX, FLRT2, GDAP1, DUSP1, CEMIP2, HOMER2, SLC5A3, EPS8L2, CABLES2, ACTA2, PHF6, SNRPD3, IGSF3, RNF208, GHR, TMEM50B, FGD4, FAM117B, TFDP1, TRIM49D2, EIF2S2, LNX2, SLC7A11, C17orf58, CDC14B, CTBP2, NR5A2, COL12A1, SHKBP1, PLD2, ACKR2, RAB37, PRKAA2, ZFP36L1, MAP4K4, PPP1CB, TCF3, PER1, MIDEAS, ID1, C1QTNF9B, LGR4, PSMA3, ABCB11, OSGIN1, NPTX2, RAB5C, SYTL4, CNGB3, CASKIN1, MTMR4, RASL11A, LYNX1, PTPRQ, GDPD5, ALDH5A1, STX3, ZNF470, SYNJ1, CASP4, UCK1, BRI3, CCDC141, PRKD1, ERICH1, SLPI, PBX3, ITGA6, BCL3, PHIP, ZBTB25, HK1, TNFRSF10B, CLDN7, FBXL17, NSL1, PIP, SEPTIN9, G6PD, LRRC73, WDR1, JAK2, IRF2BPL, PCYOX1, RWDD2A, CHST12, NASP, FEM1C, EPHA6, NXPE3, RAPGEFL1, WNT4, CAMK1G, POT1, PDLIM4, CRIM1, CLIP4, RNF20, ID3, FAM135B, ABHD17B, BORCS7, KLHL29, ZMIZ1, CRISP3, SEMA3F, FGF13, SLC26A1, OTX1, EZR, NBPF9, CCDC160, CSNK1A1, LASP1, SLC30A4, SPPL2A, ZFYVE16, AIFM1, ATP8B3, CDKN1A, PTMS, EGLN3, USP42, REXO5, CARMIL1, SLC12A2, MSX2, TFCP2L1, ACOX3, HBS1L, GALNTL6, CYP2S1, CCDC83, HLA-C, AIFM2, SUN1, MIER3, MAP9, STEAP4, THRSP, GBP1, ZFAND3, MYOZ1, NDRG1, NCAPD3, TMEM121B, FITM2, RASGRF1, GOLGA8N, RALYL, PGLYRP2, UBE2G1, HSPA4, VSTM2L, ZNF362, CLMB, FNDC10, MYO7A, ODC1, TMTC2, MEX3A, SMIM15, PPFIBP2, CNKSR2, TAPBP, FASN, SDCBP2, SP6, PRSS8, GOLPH3L, STC2, FAM8A1, ATP7B, HLA-B, MYZAP, CALCOCO2, ERGIC3, ADAT3, BBS4, DLG1, SCAMP1, LRRC8B, PPM1H, ANXA11, SELENOP, ABCC4, PMEPA1, DDC, ACBD5, HSD17B7, MEIS1, SHROOM3, KCNJ11, MAP2, MAGED4B, ATP13A3, MAGED4, CREB3L4, GLB1L2, ITSN1, SLC25A36, PPM1F, PIM1, PLCD3, VASH2, SMYD2, BCHE, MAN1A1, MAFK, SLC41A1, CPEB3, PRRG4, H2AX, TMEM79, CCNA2, SLC37A3, ZDHHC20, WFS1, USP6NL, PFKP, NEK9, NPR3, FBXO34, LAMA3, DPCD, MID1, NCAPD2, MYD88, MINDY3, RNF44, TMPRSS3, AMFR, CASP7, MEGF8, SAMD9, PPARD, MMD, ABHD17C, TUBA3D, PEX11A, ITPK1, OAT, LUZP2, SORT1, TBL1XR1, ARHGAP6, PGM2, TAF1A, ADNP, TTC6, RAB23, ADARB1, MICAL1, IVL, TMEM168, H1-0, RASSF3, PCK2, EGFR, MACROD1, PHGR1, SCNN1A, ARHGEF37, CYP1A1, MORC4, CHCHD5, GXYLT2, SPATA13, MLLT3, ZBTB37, ITGA8, EFNB2, F2R, ERCC6L, PLIN1, ATP6V1F, FERMT2, IRX2, SHROOM1, FRMD3, FOSL2, EDEM3, CPE, GRIN3A, SSR3, ANXA9, GPR158, RBP3, ZNF569, AHNAK, SOCS2, NATD1, CCDC88B, F2RL1, FAM13C, RGPD4, AGFG2, RPS3A, C14orf132, ANKDD1A, KIF5C, TNS4, LIMS4, PRMT6, ZMYND15, ABCD3, ZNF667, FAM153A, C6orf141, LIMD1, PIK3AP1, COL18A1, TVP23B, IGSF21, HLF, SCUBE1, ANTXR1, OTULINL, ZNF304, FRK, EOLA1, OGFRL1, BTG1, BLVRB, GCH1, FAAH, SIM2, RNF157, MT2A, ZNF280B, KLHDC7B, POLR1D, ABTB3, ITGAL, RFK, ZFP69B, PPARGC1B, TRIO, EDAR, ADGRG1, PPP1R14B, ATG2B, NEXMIF, KBTBD11, GALNS, HNRNPC, RYR2, CST1, B3GAT3, P2RY2, RRBP1, CDC42EP3, PAK1IP1, SLC25A45, IL6ST, CBLL1, PLCL1, FAU, EIF2AK4, LGI3, RETREG1, CDK5R1, ESPN, TTC7B, EVC, EDF1, NEO1, FNIP2, SGCB, KIF20A, ARG2, PACS1, CDC42EP1, CHD9NB, TCF19, TFRC, ZDHHC7, TM9SF3, MCM6, ZFP28, DOCK11, POLR2F, BNIP3, PITPNM2, RIMS1, TNS1, TUBB, ZNG1F, RGL2, MREG, RASSF4, HSPA12B, RNF181, MESP1, PFDN5, DVL2, GLYATL1, SPRY1, ATP6V1D, SLC50A1, TP53INP2, SCD5, RELL1, MTR, AR, PDLIM7, CAPN12, TBL1X, HOXC9, SCGB3A1, MEX3C, TFPI, HOMER1, OSTF1, GCNT3, DSC2, NBPF20, C1orf116, MAP3K4, LHFPL2, CAMSAP2, PTPN21, GLA, CTSD, PDE4B, CST3, USPL1, CHRNA2, UAP1L1, FTO, ATXN7L3B, TLE1, COL4A2, IL2RB, SH3BGRL3, MAGEA11, PGR, EAF2, LRWD1, TRPM8, RGPD2, RFX5, SNX14, ECI1, BBS10, ST3GAL4, ASF1B, PHF23, UGT2B17, FBN1, ALDOC, TBC1D9, DDB2, RPS6KC1, RANBP3L, PKP1, PCP2, ADAM19, WBP4, GTF2E2, CES3, ELOVL4, CELSR2, ARMH4, TNK2, BATF, PPP1R3D, AFF1, AREL1, CST2, MMAA, SPAG1, AKAP12, MUS81, IMPDH2, ETNK2, KRT19, ENOX1, OCRL, C13orf46, RYK, MMP15, ATP13A2, TPBG, ACAA2, ZNF275, BIN3, BTN2A2, GPRC5B, TJP3, LDLRAD3, ZNF165, LRRC20, FANCM, MCM5, DPP4, ZFTA, GLRX, B4GALNT2, SERPINB8, TMCC2, ZMYND19, CENPVL3, CD55, CNDP2, GFPT2, FGFR3, MSI1, TSPAN5, ANKRD2, FBXO28, TMEM45B, PLA2G12A, PLEKHA5, MTUS1, SDSL, RUSC2, AFG2B, SNAP91, LRG1, SLC6A9, RSPH3, TUBB6, CTR9, GADD45G, GIT1, MAP3K20, RAB29, TBC1D1, HAS3, USP18, POFUT4, TXNDC16, PPM1M, MYO1B, VWA2, CCDC126, RBSN, DBN1, CACNA1S, MLXIP, ERLIN2, RPS6KA6, IKBKB, PSEN2, ATP2A3, COL6A1, SYNE2, VWA5B2, IL16, IVNS1ABP, MSI2, EDA, MED11, SLC1A5, PFN1, PSME1, PTPRS, ARHGAP35, MANEA, MRPL11, RMC1, CDH1, BEND3, SPCS3, ZFP36, IGFBP3, CROT, DEGS2, CLEC4M, CBLB, CEP70, MYO6, LSG1, MYCBP2, MXI1, GCOM1, ADGRL2, IQGAP2, ANKRD29, TMC3, SYBU, DPM2, ZFAND2A, PARP8, TRIM56, FOXN1, MALT1, APPBP2, CDK13, CDC42BPA, CUEDC1, ORC1, GTPBP2, SMOC2, SMARCD1, SLC47A1, ITGB7, PIAS1, FKBP4, TMED9, LRRTM4, NSMCE4A, TTC7A, CPT1A, ZCCHC24, CLCN2, IL17RD, CLSTN3, SYNE3, RGPD3, OPLAH, BCAR3, BRCA2, TENT4A, SOCS1, CDC42BPB, TMOD2, ITPKB, HMG20B, SLC25A48, NPY1R, TNFAIP1, CRACD, C18orf54, YOD1, TOR4A, HDDC2, TBC1D10A, ZCCHC2, AHDC1, MARS1, GABRG3, VWA3A, PHLDB2, ADRB1, NTNG1, MARCHF9, INTS7, PPP1R14C, ANKRD44, SGPL1, COPE, ME1, CAPN8, PDSS1, OVOL1, LAD1, MRPL54, FAM13A, SCARB1, SLC25A10, MTOR, HMGB1, PSME2, PHLDA2, ELOVL2, PMAIP1, ZNF71, SAGE1, P3H2, SIGIRR, PCDH17, NAV3, SCN1B, FANCI, MTMR11, RRAGD, HS3ST1, TSC22D1, SPRED1, SLC22A15, IL1RN, UQCC2, SOAT1, CRYBG3, LLGL2, EPAS1, CHURC1, HES6, PDE10A, RTKN2, AFF3, GSTCD, SLC35A2, NFE2L1, XAB2, TUBB4A, FBXO38, RHOU, EPHA3, DOK7, LSR, XPNPEP3, FHIP2B, ZCCHC8, FBRSL1, COTL1, MATN2, ENTPD8, SPEG, AGO4, RINL, SLC47A2, SELENOM, EPB41L4B, CCDC110, MAPK6, TRAPPC11, ADRA2C, BCAP29, RIN2, OPTN, MYDGF, FBXW11, BMPR1A, CTNNA2, GRIK2, HMOX1, ADPRM, PALLD, MARK2, THAP11, JAM3, CRISP2, ITGB5, PLEKHH1, CDC26, ZNF677, MYH10, TNFRSF12A, ALOXE3, TPPP, STEAP2, CYP4F11, NBPF10, PTGFR, OXCT1, DFFB, CPLX1, FDX1, CNOT6L, GALNT10, TFAP2C, DENND5B, KSR1, MGP, CEP170, CEP68, ZBTB44, TCAF2, DARS1, TMEM158, GRHL3, SIAH2, DNASE2B, PHAF1, HUNK, OSBPL6, ORAI2, IRX5, ACTN4, NEDD9, CYP4B1, DIP2B, ARRDC3, MAP3K14, BRD3, DDX60L, UAP1, STON2, PTPN13, H1-2, DLG4, RAB40B, VASN, SUB1, SMARCD2, ABCC5, PFKFB3, ANKRD22, UNKL, AHCTF1, SKP2, HGD, BEND4, RNF10, ANO1, IFT25, UBE2E3, AKNA, ARHGAP4, PPP6R3, SLX4, SYNJ2, PTPRM, SERTAD1, SAPCD2, CFAP184, MMS22L, FOXB2, ST3GAL5, TMEM120A, KIRREL1, ARHGEF26, DSTN, PIGT, KLF15, FLVCR1, EXO1, DOCK7, CDK8, ANXA4, STARD3NL, GMNC, RAD21, NBPF11, HAGHL, TRRAP, MMP13, SEC14L2, CHKA, SMOX, DDIT3, AASDHPPT, ARL6IP5, SLC22A5, PPP2R5D, ZSCAN12, BIRC3, KHK, GSE1, TGFA, ESR2, AGPAT3, SLC45A3, RNF166, ARHGAP26, SP100, GOLM1, PSAP, ECE1, CLDN8, MCM2, RRAS, HEBP1, ATF3, KIF21A, GALNT7, AAGAB, SI, MCEE, ANO7, UNC119, ST7, GLP1R, CENPF, CAB39L, ARL5B, ABCC1, MKI67, MAFB, TSLP, SLC43A1, FAM217B, FAXDC2, SSH3, SRPRA, ARRB1, DAPK2, KLHL20, CRISP1, FLNA, BUB3, ADH5, IMMP2L, PALS2, FIGNL1, NFIX, CWF19L2, ARPC4, MERTK, PPM1J, SERINC2, FOXD4, CDYL2, TRIM3, DEFB132, DUSP7, INPP4B, CDH15, DNAJC12, PGGHG, MYL12B, MRAS, ASCC3, CARNS1, RAB24, CSNK1G3, FSBP, AAK1, ILDR1, WIZ, OSBPL8, YIF1A, C6orf52, RNF24, TRIM16, FANCA, STK39, ARHGDIA, CHSY1, ANKRD11, ROBO1, ADAM10, ZNF395, AMHR2, LAMP2, SESN1, MXD4, EPOP, EGF, FAM162A, ERBB3, SLC25A16, RAB19, SLC25A42, NUDT9, SBK1, ACADVL, KITLG, TLE3, MCM7, TMCC1, SLC35B4, SCARF2, TBC1D13, PPFIBP1, PKIB, SEPTIN10, CADM2, SPIRE2, TG, ARHGDIB, MPZL2, MAML3, TOM1, GCNT1, SASH1, KDM1A, CDK2AP1, C22orf23, TCAF1, ATP1A1, KBTBD8, ROPN1L, HEY1, TRNP1, PHPT1, SPATA18, BTBD2, ARHGEF4, SIDT2, NREP, NQO1, USP33, ZNG1C, ODR4, PLXDC1, RIOK3, RARB, PCDH1, MBD3, ANGEL2, PLCH2, ATP6V0E2, SHISA2, ITPR3, MSMB, H2BC21, TTC21B, PEG10, BCOR, LBHD1, EPN2, HTRA2, PCM1, MPHOSPH9, HMGCR, OSBPL1A, ZBTB7B, SLC7A7, PCDHB5, COQ8A, GUCY1A2, RBBP7, TNFRSF19, NFIC, DLG5, MBOAT2, ITPRIPL2, PTCH1, TRANK1, EHF, SMC2, RHOBTB3, FLOT2, BICD2, TFG, ZNG1E, F5, GLMP, ACTB, LTBP2, CFAP45, DLG3, CDK4, FAM221A, PSMB10, ZNF264, AQP3, ADAMTS1, UGT2B28, USP31, EDEM1, GNPDA1, LACTB2, PPFIA2, GRB10, PRTG, SNX30, DHTKD1, ISG15, TXNDC15, GUCY1A1, SYS1, GATA2, FKBP9, IL1RAPL1, NDFIP2, BACE1, NEBL, BRI3BP, RHOB, RCAN1, SH3TC1, NIPSNAP1, MEF2C, CXCR4, SWT1, SLC2A8, DGKH, TP53BP2, SLC19A2, IGF2R, ZNF74, GCG, GMPPA, RFT1, NDUFB2, JAG1, HM13, TGM2, PRPS1, INTS12, PLK4, TAX1BP3, CISH, LDHD, OCLN, FZD9, MAP2K3, SLC35F6, ZBTB1, GNB4, NIT1, GSTT2B, MYCL, CLU, TMSB15A, TUFT1, NHSL1, NEK10, DUSP2, FAM111B, PGC, ZNF703, CENPN, TUT7, EPHB6, SLC3A2, LY6E, SH3GLB2, RAPGEF5, ABCC8, STXBP5, SLC67A1, PIP5KL1, MTERF2, IL1R1, SIK3, MAGI1, PDGFRL, CRB3, GMCL1, GREB1, C4orf46, LONRF2, IL17RC, TDRKH, POU2AF1, CCDC186, ZNF385B, FMN1, TBC1D2, CLIP1, HLA-E, BAMBI, FAM110B, INPP5A, TDRD1, SLC2A3, STX2, NEURL3, AP1B1, SLC24A3, TRERF1, ATOSA, ZNF764, THRA, MYOF, CFAP36, MARCKS, ATP1B3, KCNC4, AMACR, MEN1, TARS1, GPER1, B4GAT1, ALDH3A2, SRI, FNBP1, FOXM1, HEBP2, HDHD5, GLUD1, KDM4B, EMP2, TMEM208, PDE9A, CEP290, PRR13, SLC12A7, RFC3, KRT10, SLC38A10, EGLN2, MAGED1, TNFAIP8, RASGRP3, SH3BGRL2, SACS, GGT6, KNTC1, MAP2K4, NEK6, HOXB13, KCTD17, SEPTIN3, TPD52L1, MINPP1, DCK, TOB1, MINDY1, NRXN3, GSTK1, PRSS23, DGCR6, PIEZO1, CDKN1B, SLCO5A1, PLXNA4, CDC42, GDF15, SEC11C, MIA2, GARS1, PLPP6, DIPK2A, MOGAT2, CACNA1I, CREB1, PDE3B, C1orf21, EBPL, CBL, NDRG2, TPD52L2, SUMO2, POU2AF2, FADS3, RUNX2, ACO2, OAZ3, TAB3, SLAIN1, NBEAL2, KY, NECTIN2, ELK4, WASHC3, C8orf33, QRICH2, SLC52A3, LIMS3, ERAP1, PHF8, NUMA1, TRAF3IP2, LOC122513141, VTN, LYSET, GSTA2, STXBP6, BCL2L11, TMEM62, WWTR1, FUT9, SSBP3, SEMA4A, IL4R, CSRP1, ARFGAP3, GASK1B, AARS1, HDAC11, PXK, ATP11A, PANK4, FBXL4, DCLRE1B, EEF1E1, RET, SLC10A7, EEPD1, UGDH, KRT80, C6orf132, HMGCS1, COL26A1, SYNPO2L, CAMTA1, H4C9, WSB1, TFF1, NCKAP5, HTRA3, RNF170, CCNG2, USP43, HSPB1, MAF, ABHD11, ZNF823, EPB41L1, CREBL2, IRF7, CNOT8, POU2F3, TMPRSS13, BSDC1, RHOV, E2F1, ATP8A2, SPECC1L, ELF1, MB, PRDX1, ZWINT, ARHGAP28, SLC23A2, CD9, UGT8, FANCE, RRP12, XXYLT1, MYL12A, KCNK3, FZD5, EPHB4, TAMALIN, SPDEF, CD63, JUN, CCDC12, OTOF, AKTIP, APOL2, GUCD1, CPNE3, LPIN1, NUP93, GZMM, KRT32, GRAMD1C, PODXL2, SIX1, ADCY1, PCNX1, FSCN1, HR, DRAM1, RAB11B, PSENEN, NOS2, SMURF2, IER5L, SLC39A10, HTRA1, TMEM109, CDKN1C, TNFAIP3, ZNF354C, STYXL2, CYB561D1, JUND, CYP4F8, BFSP1, SAP30, S1PR3, PNLIP, DNM1L, POLR1F, CHCHD2, IQSEC2, DUSP8, ZSWIM6, CHD6, ALDH1A2, SUFU, H3Y1, AOPEP, SARS1, ZNF503, HSD11B2, SEMA6A, NKX3-1, TM4SF1, PRSS27, SLC25A30, GTSE1, NINL, FOXC1, SLC2A13, CRIP2, ANG, GLB1L, CCDC85B, NES, ATPAF1, MAPRE3, NEDD4L, HSPB8, MGST1, SELENOT, SIX4, SKIL, METAP1, STXBP2, NSMAF, ARRB2, SLC16A10, CD24, HES2, EFNA5, EBAG9, RAB3A, COL2A1, FRYL, SOX13, SLCO4A1, PELI2, TMED3, CYP39A1, SPSB1, NUCKS1, HLA-F, MLLT1, LOX, AFAP1L2, SLC38A12, PRSS22, C2CD2L, NKX3-2, TGFBR3, ZMYM3, PDLIM2, PEG3, TRPS1, CLMN, DNAH5, LGMN, ZNF551, PASK, RANBP2, MYB, MYO1E, SH3GL3, ZNF589, AMER1, P4HA2, CIB1, ABTB2, LRIG1, RPLP1, GBP2, CYB561D2, SH3RF1, ZBTB10, YEATS2, TLL2, PTPRE, SLC1A2, SLC45A4, KCNK1, PHYKPL, ABHD8, TRDN, CEBPG, MCCC2, IL17RB, RIC8A, METRNL, CORO2A, AKAP1, LCA5L, FOXN2, KIF13A, RPL26L1, NAV1, GPX8, RARA, SLC9A1, AJM1, GRSF1, TJP1, AQP4, TDRP, NHERF2, NIP7, LDB1, CD59, LDHA, RAMAC, WDHD1, KCNN2, PMP22, EIF1, NCOR2, ATP10A, CHAC1, EEF2K, ACSM1, LPAR3, PHF12, CCDC9B, ASB13, RCL1, PEBP4, TDP1, ACTG2, SRD5A1, MYADM, B4GALT1, MMP24, AADAT, VPS26B, CKB, TMED2, ARID5B, PDLIM3, PLEKHG6, MYL6, CGNL1, ZBTB39, TPRN, ACVR2A, PFKFB2, CTSH, SEMA6D, RPS9, HMGN2, EHD1, GDPGP1, PTN, OGFOD1, SWI5, SLC37A4, TPM4, SCAMP2, CHPF, SPATS2, SLC17A5, DAPK3, MAT1A, TMCC3, ADD3, PMEL, ACTR1B, MICALL1, RAB4A, CXADR, RGPD5, TIAM1, TMTC4, MEAF6, TMBIM6, TRIM24, YIPF1, PARP4, SMCHD1, MCUR1, PRAC2, RGS3, POLD4, RXRA, TRIM28, IGF1R, IP6K3, RASAL2, MIEN1, CCDC174, LNPEP, ZC3H14, RALGDS, H2AC6, DHCR24, MKRN3, H2AZ1, PPP6R2, GABRB3, EYA3, MPP3, TLCD3A, LAG3, PGPEP1, FHL2, CARD10, SEC24B, SLAIN2, DHRS7, HSCB, ADO, CAMK2D, TBX15, FBXL3, CEP128, NAALAD2, MAP3K8, CLDN4, MOSMO, DYRK3, SLC15A2, KCTD11, SP8, RASGRP1, SLC25A25, GNMT, CEP192, LAMA1, ZSCAN25, LMNB1, GCLM, SMARCA2, CDR2L, H4C8, PRKX, ADAMTS12, LSM11, CHST14, KNG1, GPC4, PELP1, CYTH3, H3C6, ALS2CL, TUBA3E, FBXL20, PRR7, SGPP1, H2BC5, SLC35F2, SYTL3, MYC, SH3PXD2B, POU2AF3, NEK1, MED12L, HIGD1A, SLC39A14, DEPDC1, STK17B, PHKA1, ARFGEF3, PSD4, CHIA, SMARCC1, VWF, SH3BP5, ATP8A1, TBKBP1, TMX4, LIMS1, DGAT2, ARF4, CLGN, SECISBP2L, RNF122, TBX4, FRMD8, GSTT2, MAGI3, DENND1A, TNNT1, AKAP13, PLPP1, EDN2, EPHA8, SRP54, SP140L, ZNF652, H3C10, SLC12A4, TPM3, TSPAN33, C11orf71, ATF4, MID1IP1, AMOTL1, PCNX4, SFI1, SEMA3C, PYM1, SCNN1G, CARS1, ZNF610, DUSP16, FKBP5, HSD17B11, ELOVL5, LIPA, NR2F6, UGT2B15, RDH11, CAMK1, TRIM36, VDR, GPR137C, ZNF142, CKAP2, KLF4, SERPINA1, RPL26, ROM1, ZNF614, TPD52, COL16A1, MAPK4, CHD7, RASL10A, ATP2B1, NECTIN3, C9orf152, SPRYD3, ANKS6, JMY, POLE4, TNFSF15, GAS6, CPNE1, GNAI1, PTGER4, FNBP1L, ASRGL1, SEC61B, ATP7A, NOTCH1, TPCN1, NDUFB9, SREBF1, SF3B5, WTIP, ESCO2, FOXK2, PPL, SLC7A2, SLC9D1, MSRB3, TUBA4A, COG5, PNPLA7, CD82, ANKRD13B, BCL6, PHTF2, WDR36, MTMR9, RDH10, PNKD, ELOVL7, PUS3, IQSEC1, MAB21L3, CSAD, SYT17, NPC1, PHLDA1, DRC4, RNF14, HES1, KCTD3, CA12, VLDLR, ADGRF4, DDX55, SHROOM2, CCDC57, IRF1, EML6, ZBED11, GSN, MFSD2A, IL1RAP, CACNA1H, ITGB6, CLIC4, ELAPOR2, MYH9, ATP6V0D1, EPHB3, RGL1, UTRN, CNN2, ZNF618, KIF13B, DDIT4, MCFD2, DSEL, CTNND1, BCAR1, ELP3, FBXW2, FAM120C, KLHL24, CTNNBL1, WWC2, SDC2, NFKBIZ, FAAP100, ALAS1, HDAC2, NBPF26, CALM3, PLXNA2, EMG1, NBPF1, MRPS33, SOX11, LMAN2, SSX2IP, FAM174B, ARL4C, RNF145, IFRD1, DNAJC1, BAHCC1, DRC10, TRIM4, SCARB2, PRKACB, MSH6, EAF1, E2F7, LPGAT1, TOX3, PLA2G4D, COMMD7, TMT1A, ST3GAL1, USP10, ASS1, EPHA7, AXL, SPOCK1, ASPH, H3-3B, NCOA7, PPIF, LRRN1, KANSL1L, PRIM2, MYORG, VPS26C, NKD2, USP35, C1QL1, ZNF385A, PRKCA, SPOCK2, PCYT1A, ZCCHC10, DISP2, ROCK2, BEX4, ASAH1, SAMD8, PRKAR2B, USP13, ST6GALNAC4, NVL, CDC34, IRF6, TBC1D8, PKP2, C1QTNF6, RAI2, CCL2, ZYX, SCD, BANK1, ATP2C2, PRRT1B, SLC16A7, CERT1, ACSL3, SLC30A1, MAOA, ACAA1, ZIC2, MMP16, ADAMTS7, MIPEP, TSHZ1, DDX47, FGD6, GNAL, CCND1, FAM234B, IPMK, ISG20, UQCRQ, TNS2, MUCL1, ATP2A1, EGR1, MYO18A, ZNF805, PDZD11, EEIG1, NAP1L4, PTS, TOP2B, NOS3, NAB2, H2BC8, RGMB, MKLN1, CTDSP1, MYO1D, PPM1A, RBM11, SLC52A2, RAI1, KDM2B, FCMR, CAMKK2, GZF1, CD34, EML1, BHLHE40, BARX2, HNRNPH2, ACTN1, ACSS1, SESN3, PDHX, AGT, ADGRV1, THSD7A, EMB, FOXP1, HEG1, RBM24, CYB5R2, DPM1, ASCC2, BZW1, ZNF510, GAB2, MED18, KCND3, DOCK4, KLF5, CNKSR3, TCF7L2, PPP1R13B, NCKAP5L, DNAI1, RER1, CBFA2T2, SNX2, RTL10, ERO1A, ANKS1B, IRX3, TTK, CTU2, GPR27, RAB31, RFX7, STEAP1, EMP1, RNF223, AP2S1, RBCK1, TRIB3, TLR6, TGIF1, USP49, RPS18, LOXL1, GANC, LGALS4, WDR76, ARHGEF18, HSPG2, TLCD5, MBLAC2, TTR, MFHAS1, OCEL1, ZNG1B, CCN1, JDP2, ENTPD3, ARHGAP1, PJA2, CDK1, PHETA1, MTCL2, HMGXB3, ABLIM3, ELF3, TWF2, NMRK1, MICAL2, IL17RA, DIO1, SLC9A7, GSTA1, ZNF714, BRD2, EHMT2, BORCS5, TENM1, FOXN3, CAMKK1, NFRKB, PSAT1, RRM2, G3BP2, LAMB2, IQCN, CYRIB, CAT, SLC25A17, ECH1, EPB41L3, RHOF, TXNRD1, RPS19BP1, RHBDF2, MEX3D, ELP5, TYMS, BROX, BTG2, TENT4B, OAS1, QKI, TMPO, TRIM49D1, FLNB, SORBS1, CEBPB, TBC1D16, RNF138, NPAS2, MYPN, RERE, ETV6, DPY19L1, SBNO2, GLDC, RGPD6, TTN, XBP1, DCLK2, DACH2, VPS13A, OTULIN, ACP3, CUX2, DNPEP, PLCB4, RPGRIP1L, CASP10, KLF10, UFM1, EFCAB12, NUDC, ORC5, ZBTB40, NBPF14, SYTL2, THSD4, KRT81, TMEM87A, ZBED3, LRRC32, CBLN2, OTUD7B, PACSIN2, FOS, RND3, H2BC4, SDC4, RNF144B, ZNF18, PLA2G6, RABEP2, ALDH9A1, PCDHB6, DDAH2, HPN, KDM5B, TSPAN15, IFITM3, KRT15, NBPF12, ASTL, SAMD12, BICDL2, NUDT3, NFKBIB, ECI2, KCTD21, SUGCT, ABHD10, SPTBN2, ATP8B2, TPM2, RAB3GAP1, NHERF1, PAXIP1, DIAPH1, SALL2, ID2, FYRD1, CACNB3, PYGO1, MYL6B, CHD9, FZD4, CDK14, FZD8, BEST1, SMIM14, MAPKAPK3, RAB3D, TSLIG1, C15orf61, MAP2K6, APBA1, VEZF1, PARD6G, AIDA, FDPS, RIOX2, SLC38A1, IKBKG, FRY, CYB5A, IL32, TRAF4, HDAC5, YPEL2, RREB1, IFI35, C5AR2, ZMYM2, CFL2, NUP133, MAP1B, BMI1, TUBG1, RASEF, TET3, PKHD1L1, CSRNP2, FHOD1, PSD3, FAM135A, NFIA, ASGR1, ARC, LPP, LBR, TUBA1A, ANKRD28, RPS6KL1, MOB1B, LIN54, BBIP1, BDH1, CTNND2, PIK3CD, ST6GAL1, NR3C2, AK4, C22orf39, FECH, SLC5A11, NCCRP1, SLC26A2, NR2F2, SLC38A4, AKR7A2, NRARP, NAT2, SORD, TBC1D30, SMTNL2, RIC8B, FBXL5, PPM1D, F13A1, PAG1, TMEFF2, HOXC13, PER3, AK3, ARID2, BCL10, TMPRSS11E, RHOD, NR4A1, FOLH1, CALM2, ATAD2, HSPA4L, TGIF2, TLCD1, C10orf143, NADSYN1, KLK13, FUT3, SLC7A5, ANK3, MRPL52, PPP2R2A, PPFIA4, KCTD5, FADS2, SOX4, RBPMS, SNX1, YARS1, CARD14, SGK3, GCNT2, KCNMA1, TBC1D22A, REPS2, MMUT, CTBP1, RNASEL, KRT18, DIP2A, CYP2E1, AMIGO1, SECTM1, CXXC5, TBC1D4, ADM2, H4C14, PRUNE2, CYP2U1, BNIP2, MMP24OS, EPS15L1, CCDC17, SPTBN5, PLAAT3, RHOBTB2, TP53I3, SLFN5, RHOC, BAG3, DPYSL3, FADS1, MOSPD1, PLEKHO2, SCPEP1, FLT4, ABR
